Gene lists read by software from the paper's tables and supplementary files (Rummagene). Names were converted to human gene symbols, whatever the organism studied; row order is not kept.

Genes (10): CD34, CD5, CD33, MME, CD7, CD14, KIT, ANPEP, FCGR1A, CD19
Column: JFMPC-14-4356.nxml-Table_8-Immunophenotyping_Marker

Paper: PMC12633981
